Gene lists read by software from the paper's tables and supplementary files (Rummagene). Names were converted to human gene symbols, whatever the organism studied; row order is not kept.

Genes (24): CGA, DMC1, GPHA2, HFM1, MLH1, MLH3, MND1, MRE11, MSH2, MSH4, MSH5, MSH6, PMS1, PSMC3IP, RAD21, RAD51, REC8, SMC1A, SMC2, SMC3, SMC4, SMC5, SMC6, SPO11
Column: mBio.00572-12.nxml--Gene; mBio.00572-12.pdf-9-Unnamed_1
Caption: STE7, STE11 and the receptor for a-factor pheromone (STE3) are generally conserved in Malassezia (**Table 5**)  Genes involved in mating signaling and in basidiomycetesMgloASC1FUS3GPA1GPA2GPA3GPA4STE3cSTE4STE7STE11STE18DMC1HOP1HOP2MND1MRE11RAD50eRAD51RAD52cSPO11MER3MSH2MSH4MSH5MSH6RAD1cPDS5fRAD21REC8SCC3SMC1SMC2SMC3SMC4SMC5SMC6MLH1MLH2MLH3PMS1g

Paper: PMC3560662
